Source: Rummagene, which extracts columns of genes from supplementary tables. Genes are given as human symbols even where the study used another organism, and not in the table's order.

Genes (13): CTIF CTNS DGKQ IRF2BPL NAB2 NCALD POLR1F SLC6A15 SRD5A1 SRRM3 STARD10 UNC45A ZCCHC24
Column: fgene-12-639160.nxml--Gene_name
Caption: al., 2016; Berchtold et al., 2019; Patel et al., 2019; Piras et al., 2019. **Table 1**  Common variants and their effect on regulatory elementsCREBBPDNMT1HDAC1KAT2BMEF2ARESTRXRAZBTB7ABCL2

Genes (9): BCL2 CREBBP DNMT1 HDAC1 KAT2B MEF2A REST RXRA ZBTB7A
Column: fgene-12-639160.nxml--Regulatory_element_TF
Caption: al., 2016; Berchtold et al., 2019; Patel et al., 2019; Piras et al., 2019. **Table 1**  Common variants and their effect on regulatory elementsCREBBPDNMT1HDAC1KAT2BMEF2ARESTRXRAZBTB7ABCL2

Paper: PMC8017312
